Paper: PMC9807484
Source: Rummagene, which extracts columns of genes from supplementary tables. Genes are given as human symbols even where the study used another organism, and not in the table's order.

Column: 125_2022_5809_MOESM2_ESM.csv--Target_Gene
Caption: from Retraction Watch, 3290 robust interaction pairs were identified from 1966 articles (ESM Table **36**)  (CSV 729 kb)
Genes (1754): RAB30 HOXA11 UBE2Q1 ZC3H12C SEMA4F CCNA2 H3C13 H4C8 NIPA1 IQGAP1 NDST1 RAB12 PAK4 ALDOA ARIH1 ZNF367 SFXN5 WIF1 MECP2 FLI1 PANK3 NAPG LYSMD3 CBFB TSPAN6 BRWD1 TULP1 RHOB RAB10 TAF1D ADAM10 ABL1 VANGL2 CEP72 PER1 ACTR2 BAK1 FOXK2 OAF RNPS1 TCIM ZNF385A SERINC3 CCNE2 NEGR1 KPNA2 MIB1 GLCE ULK1 STOX2 YY1 LRRC59 SPI1 ARHGAP32 SLC9A6 ABHD5 TARBP1 BCL2 TMEM64 OTUB1 RASSF5 HOXA7 KLK10 PSPC1 SYTL4 FNBP1L PLP2 EHD1 SZRD1 SBNO1 VPS37C SEC24A TP53INP1 H3-5 PLEKHA1 UBXN2A NR3C1 TMEM109 SPARC PI4K2B DDOST PTPN12 SLC35F5 SATB1 MIDN AP1S1 PUM1 DTX4 DYNLT1 MTUS1 ZCCHC14 ARCN1 IGSF11 GRB10 FEM1B BAG5 ENPP5 GPATCH8 SLC8A1 CDK2 ARL5B CARM1 STX6 ZDHHC7 PPP1R11 MBOAT1 IRAK1 ZMAT3 H2AC8 VPS4B ZCCHC3 RC3H1 BNIP2 NASP SKIL ABCC1 ZXDA MYH9 NRBF2 MORC3 PTEN SOX9 IDE PDGFB TAOK1 ARFIP1 SLC38A12 SLC10A7 PCBP2 NUP54 ARHGAP1 CCDC85C EGFL7 ELK3 KLF10 ZNF200 GNG12 SLC16A1 NUP155 ZFAND5 ATP13A3 HABP4 PEDS1 RNF2 CSRP2 SUB1 CCNE1 BTF3L4 LAMC1 IGF2BP1 TGFBR2 ACTB FOS PTTG1IP PLAGL2 VMA21 SHISA6 PHTF2 CREB3L2 ELOVL1 NUCKS1 CTC1 UBXN4 RNF44 SNX5 MXI1 SNX18 FKBP15 EMC7 KBTBD2 CALML4 ARID5B NFIC MAPK1 KCTD15 AMOTL1 DICER1 KLHL21 PLRG1 DDI2 TXLNA COL15A1 FBLIM1 ASH1L KDM6B RPS6KB1 HAPSTR1 HSP90B1 ATP5MC3 CNOT8 ARID4B HOMER1 TPRG1L DYNC1LI2 EPHB3 TIMM8A STARD13 KLF7 TSR1 MYBL1 SEMA7A TSC22D2 NUFIP2 CLCN3 PRUNE2 DRC5 ACTN1 WAC KCNJ2 ZNF652 GPR180 MTF2 SRGAP1 FLT1 ACSL4 TBX18 ZBTB33 VEGFC RBPJ CDK6 AGO3 H3C10 PHLDA3 CHST15 TLE4 USP32 YIPF6 MFSD6 TPD52 ANP32E STAMBP THBS1 ELOVL5 PHF19 MOB1B HAUS8 CDC27 RABL3 ICMT KDM1A MYCN NFE2L1 KPNA1 ALDH9A1 COMMD2 DNMT1 APP SON ITGB3 AZIN1 ARMH4 SLC20A1 MSL1 TWF1 GSN HIPK2 KREMEN1 TRIM36 MAP1B NFATC3 ARID3B OIP5 SCARB2 ZNF148 AMD1 ALCAM SLC2A3 KCTD11 MID1IP1 KEAP1 ESPL1 MITF IGSF8 USP1 KPNA4 SOX5 PTPRJ CKAP4 SOWAHC MAP2K1 CCND2 HIF1AN TMTC3 BLCAP ELFN2 EVI5L NUS1 H3C15 BCL2L12 CLIC4 ATG14 PLEKHF2 ANKFY1 COL1A1 SYAP1 ETF1 FBN1 ARID3A LMNB1 CCSER2 CDH6 REEP3 VSNL1 SSR1 PTMA PITHD1 LUC7L2 CPEB4 MAT2A ZNF800 CENPQ VHL FOSL1 HSPD1 KLF5 DEK PLOD2 CDKN1B ZC3H12A EXTL3 TM9SF3 FMC1-LUC7L2 MFHAS1 MYADM MLEC FOXG1 MARCHF4 ZFX TENT4B CDK19 BMP7 LRRC1 CNNM2 ZCCHC24 VEZF1 MYO10 ZNF774 ST6GAL1 PHKA1 MIF CAPNS1 ZNF281 BZW1 UBE2H ARHGEF1 FN1 GMCL1 PELI1 ZNFX1 NRF1 TMEM59 PTP4A1 TEAD1 SUGT1 PRR14L LHFPL2 SLC6A8 TSLIG3A SMAD2 WNT1 TTC7A ABCA1 B4GALT5 THRB CTTN SWAP70 MEF2D GNL3L FEM1C FGF2 TGFBR3 NECAB3 GOLGA8J ZDHHC21 FAXC RAB1B FLOT1 SYPL1 MAP3K9 RHOG CLDN1 PAIP2 TOP1 SECISBP2L NOTCH1 BMI1 GID4 FOXO1 CTDSPL PCBP1 DET1 C21orf91 UBE2K ZNF70 CD151 LUZP1 RTN4 ARAP2 LMLN MTDH ZNF772 SAMD12 CALU NCOA3 CARD11 BCL2L2 CELF1 SLC7A5 LARP1 BACH1 ANKRD11 ZNF248 TNF BBX ZC3H4 TACC1 TRAF6 DIMT1 SMC1A SERPINE1 PSMD7 LBR SMARCD1 SMARCAD1 CDC37L1 HUNK EPB41L4B MSH2 EGR2 DEDD B4GALT1 FRK BAG2 SMAD7 RAB40C SHOC2 ZCCHC2 TGFB2 TTC28 IGF2BP3 REST UBE2A HERPUD1 MMGT1 FASLG HIF1A ARF6 SCN2B ENDOD1 LCLAT1 AMOT U2SURP RDX TGOLN2 KIF5B PLAG1 LOXL2 ITGA2 SMAD3 ADAM9 TRIM32 SRCIN1 TRIM33 PUM2 RUNX1 COL4A2 F3 SMAD4 SMYD1 ATG9A SCAMP2 YOD1 FAM43A EDN1 TET1 KLHL15 GNAI2 G3BP1 HRK SNTB1 PURG SLC25A32 ZFHX3 CCNG1 FRS2 GALNT7 NARS1 POLR3G NHSL2 DHX15 ERRFI1 SPATA13 ZNF566 CDV3 MAPK14 PHACTR2 SHMT1 PISD H2AC13 NID1 USP42 VASH2 EIF1 LONRF1 CNBP CXCR4 SNAI1 UHMK1 CASZ1 CERS2 UBB SESTD1 NFIB ID1 CAD ZNF791 ABL2 SLC16A14 CHORDC1 AFF1 VMP1 SNRK SOX2 TIMM17A UBE2Z SERBP1 STC2 DNMT3B CSNK1A1 GPR157 ROBO1 UBE2D4 FOXO3 SEC61A1 ZNF667 INO80C PCMTD1 GRIK3 TSTD2 TP73 MED17 KCNJ3 AQP3 PIN1 MAP3K3 GNG5 CLCN6 N4BP1 ERBB3 MORF4L2 TUB LIMCH1 ASS1 HSPA5 PROM1 HOXA9 TUBB2A HDAC1 REL RNF115 DAZAP1 GPR137B RSRC2 TIAM1 BCL2L13 HNRNPU CCNT2 ARF1 SLC50A1 ZFAND6 CIC RGMB RAB2A FZD5 GNAS PLD2 CAMSAP2 OBI1 MBNL1 WNK1 FCHSD2 RHEB POTEG ANKRD13B SMAD1 SNCG UST ITCH CREBZF ZFP69B LIMA1 CEP97 PTGR3 ZDHHC5 MTMR6 MNX1 FOXP4 PAG1 CD44 SEMA4C YBX1 FGF7 DYRK2 MAP3K5 E2F2 KLHL9 CHIC1 PDE12 PICALM RAB11FIP1 HSP90AA1 MUC13 PPP6R1 RALA AMMECR1L RDH10 STRADB HNRNPUL1 LCOR SERTAD3 PEG10 PPP2R5C ATAD2 SASH1 PRDM1 NFKB1 AR SART3 CNTNAP2 FZD6 NRGN RUNX3 ITPRIPL2 HECTD3 SFRP1 RCAN3 EIF2S1 HNRNPK CSNK1G1 STRN HSPA8 KIAA0513 BICD2 MKNK2 PCGF3 MAPKAPK2 HIC2 GMFB PKM ACBD5 MAPK8 XPO4 DR1 SHCBP1 HMGA1 RNF11 FOXP1 MMD VEGFA VPS26A PPIG ZBTB10 ELAVL2 TNKS2 BIRC5 PHAF1 ZNF711 DDX5 ADAM17 DAZAP2 IGSF3 PIM3 CSNK1G3 PTPDC1 L1CAM H3C7 TOMM40L MAZ SUZ12 DNAJB6 UBE2V1 TNFAIP3 TENT2 GTF2A1 ATPAF1 CNOT6L ZFYVE26 PITPNM3 H2BC17 ZFYVE21 FCHO2 COLGALT1 ANKRD40 IMPDH1 WASF2 TMED7 ARHGEF18 KMT2A HNRNPA0 PKNOX1 EOGT CASP8 STAT6 GATA4 NAA50 RCN2 PTCH1 SESN2 GNAL TENT4A TOB1 DNAJC28 GOLGA8A NR6A1 PMAIP1 AHRR RP2 CDCA7 ZBTB4 IGLON5 HOXC8 SLC7A1 CSNK2A1 GSK3B ERBB2 RGS3 TOR2A MTX1 CRIM1 DUSP5 MYO5A PHIP HOXA1 STARD7 MSI2 ATP2B1 CAMSAP1 TJP2 E2F5 MATR3 DDAH1 GCC2 RRN3 COL4A1 H2AC7 TMEM127 EIF5A2 DNAJA1 STK40 HMGB3 RRAGD PIGA STAT3 H3C2 SUN2 MAP7D1 H2AC18 MARCHF6 COIL BEND3 TRPC3 VAMP3 NUMB CARD10 ITGA6 MAFB DUSP6 PEDS1-UBE2V1 MTOR MAFK CALM1 SRSF9 RASSF8 ARID1B CHD9 TSC22D4 CCND3 RBBP6 DSG2 TMEM178B EZR CAND1 PRDM16 MAPRE3 MED29 USP28 PHC3 EIF4B LZIC EZH2 ACVR1 PTPN4 IGFBP5 LRIG3 ARL5C SEC23A ITSN2 RAB5C PGRMC2 IRS1 BCL2L1 SLC25A22 PFN1 YAF2 ZIC3 EDEM1 ZBTB18 PRKCD C3orf18 SLC24A2 FGFRL1 PSMB5 PSAP MAP3K12 IL6R MORF4L1 COX6B1 CRK PIK3R1 RYBP AKAP11 AXL NAA15 PNISR CCL2 DYNLL2 H3C4 LIX1L FANCA CDCA4 C11orf24 MIEF1 MAP2K4 HSPA4L SLC22A5 DNM2 H2BC13 GXYLT1 MMP2 EIF1AX CACFD1 CREB1 POLR2D PRRC2B NHSL3 TRIO BCL11B H2AX PAX6 RAD9B NEK9 GLCCI1 ZNF641 DUSP2 NIBAN1 ITPR1 CAMLG PTGES3 TP53INP2 RB1 RAC1 HIP1 GALNT1 SEPHS1 MLLT6 GATA6 HIPK3 USP8 KIT RNF4 CRKL ZBTB7B PTBP1 BCL6 ACAA2 ATM SCD ETV1 MAN2A1 PSAT1 NNAT ARL8A YWHAZ NFAT5 RMND5A BTG2 DHX40 FHIP2A TMOD3 CHAC1 FOXN3 PNPLA2 HAND1 GATA2 HSPE1-MOB4 ZC3H11A BTG3 CCNK HNRNPA1 MAP3K11 DDA1 EIF4EBP1 USP6NL ZXDB FGFR3 SRM HNRNPA3 SMARCE1 REEP1 MACC1 ADSS2 TSC1 CDH1 ATXN1L BLOC1S6 TCF7L2 PABPC1 SYP FAM117B APC PBX3 TNFRSF12A DKK2 TCF4 EVI5 PGPEP1 SOCS6 NEUROD2 HNRNPA2B1 ADAR ZFP36L1 KLF4 EI24 IRS4 ERG CREBL2 PDIA6 HIGD1A CDC42SE1 MED16 H2BC3 NACC2 MASTL SPPL2A ROCK1 TRAM2 GNG10 CPEB3 ZBTB7A CDK5R1 TMBIM6 SPRED1 CD164 TOR1B HMGCR CAB39 C9orf72 SH3GL1 SMCO4 KLF12 ANKRD52 CRY2 WASF3 PEBP1 ATP6V0E1 PRRC1 RAB5A BRD4 RRAS SIN3B PHC2 EIF4G2 EIF4H CCT5 APEX2 RELA SLC25A15 KLF6 RAP2C SP4 FAM107B TSG101 CLDND1 PPP6C FNDC3A MINK1 RHOC CALM2 SLC67A2 PHLPP2 STXBP3 XIAP RRM2 ANKRD27 JAK1 AGPAT3 TRIM2 SKI MEF2A CHEK1 MAP3K4 RAB22A MBNL3 HECTD1 GABPA INSIG2 RBAK DNAJB5 FOXQ1 CLOCK SOST ECI2 CEBPB LDLR PURA RND3 TMED5 TGIF1 RRAS2 SLC41A2 CSRNP3 SHOX2 PCDHB16 RASA1 NAGK RUNX2 NCKAP1 PPIC RUNX1T1 NCOA1 APPBP2 ARHGAP42 PABIR2 DDR1 ARPP19 ZFYVE9 ERBB4 CCNL1 SMCR8 RARB HBEGF NACC1 GFPT1 MAX VPS4A DDX3X EIF4A2 RAB11FIP2 ZBTB47 PTGS2 CBX4 IL12A NECAP1 SLC6A6 AKIRIN1 RICTOR KPNA6 TRAK1 DCP2 SNTB2 NFIA ADORA2B PPP1R15B ANP32B H2AC19 DENND5B SNX16 IL6ST STMN1 ZEB2 GPAM BLTP3A ROCK2 FBXW7 TASOR2 NIPAL3 JARID2 VGLL4 KANSL1 POM121C PLEKHO1 GIGYF1 GP5 CYP26B1 ARHGDIA CTDSP2 CLIP1 FURIN TIMM10 FAM177A1 ZSWIM6 NAA25 PURB FBXL16 CHDH CD2AP ANKRD33B NR2C2 CAPZA1 CSF1 NAA20 TLK1 H2BC1 SLMAP SPRING1 SRSF4 C2orf42 ARPC1B MIMS1 NCOR2 DEPDC1 SATB2 RAP1A MED12L AMER1 VIM CHSY1 TFDP1 WNT7B SOCS5 ACVR2B TSN POU4F2 ADAM12 NKAPD1 CNIH1 CAPRIN2 RNF123 HOXA10 BEND4 PODXL SGTB FXR1 HOXA5 FJX1 NETO2 SERP1 NCOA2 SPATA2 ZNF703 AP1G1 CKS2 PDE4D RBM27 BCL2L11 MED1 CTNNBIP1 RREB1 SLC7A2 SLC30A7 YAP1 TPPP GAN MYO18A ELK4 WDR26 NECAP2 GABBR2 GNA13 CMPK1 PAXBP1 IKBKE MCOLN2 ACTR1A G6PC3 FERMT2 KIF23 RAB5IF UBE3A PDCD4 OSBPL8 NIN WASL UQCRFS1 COL3A1 EPS8 TUBG1 CSF1R HDGF ARL6IP1 M6PR HOXB3 KLHL11 SLC25A30 TSPAN14 PAPOLG BOD1 FOXJ3 PDCD10 PAX3 AKT3 TMEM41A BBC3 RPS6KA3 KMT2B CYLD MDK RCC2 PHF13 TGFBR1 ARL15 PBXIP1 MYLIP SLC44A1 HMGA2 YWHAH IRF4 PPP1R13L AP1M2 ITPRID2 NEK2 TBPL1 OCLN LCORL NUCLEOLIN CAV1 ASB3 TDG PNP PRKAR2A SNAI2 SH3PXD2B PPP2CB GSE1 NRBP1 CDC42 PAPSS2 UCK2 KMT2D PTPN14 RAN ONECUT2 NABP1 MMP16 BLOC1S2 PARP16 LGR4 CDC6 ZEB1 RBM20 DNMT3A CCAR2 RSBN1 SIVA1 DLX5 U2AF2 UBR4 PPARG WBP4 CKAP5 ZNF644 DLG5 SLC39A6 FOXN2 CASP3 ATP7A EML4 CD180 NFIX SH3GLB1 GRID1 EFNA3 UBN2 INPPL1 LIN28A PDPK1 GABRB1 PDP2 SRCAP DCAF7 PLAU LMO2 LRP6 EBF1 UBC HBP1 CRLF3 FOSL2 MSANTD4 KLHL42 TAB2 RAET1L RARA LNPEP HMGN2 PPP1CA CDKN1A FOXC1 FTL HIVEP1 IRF2 WEE1 VOPP1 ITGB1 GINS4 GUCD1 GINM1 CCNB1 PDE3A TNRC6A MARCKSL1 RIMS3 OSBPL10 APEX1 MIDEAS MOB4 LRRC8A KRAS PPIF VTI1B PLOD3 EPHA2 ZNF217 EFCAB14 IGDCC4 MAP7 C1orf21 GAS1 ATXN1 GOLGA8B SLC5A6 MEIS1 XKR7 GPC4 GJA1 ZIC5 SLC38A1 SMAD5 FAM135A C19orf47 SLC5A3 KATNA1 KHDC4 SPRY4 BRD3 SLC2A1 LIMK1 RBM33 LIN28B DNAL1 VDR SUCO FOXA1 MRPL17 KPNA3 DCTN4 INO80D GOLGA7 CTNNB1 HMGB2 ZBTB44 PXK MTAP NR2F2 HK2 E2F1 KPNA5 STK38 PDCD1 AQR PHLPP1 COXFA4 KANK1 AHR FBXL5 YWHAE SALL1 ATXN7L1 ZNF202 PDIK1L SLC37A3 ZMYND11 RASGRP1 CDC25A PLEKHA3 ZER1 ERGIC2 RFFL MYB HOXA3 PGM1 H2BC26 CASK MAPK7 PAWR RPL14 ZNF394 ACTN4 MARCHF3 TMED4 EGR1 TET2 ASAH2 EN2 PDZD8 RAB21 NEDD9 FBXO11 ARHGAP12 XPO6 ZBED3 ARID1A ANKRD46 SLC30A1 CDKN1C RNPEPL1 FSCN1 MYO6 PRKAA1 PPP6R3 FAM53C TGFBI PTPN11 ANKIB1 KBTBD8 GBA2 BACE1 HNRNPC FAM3C BRI3BP CCND1 TKT TSKU MAP3K10 CEP170 TNRC6B PAFAH1B2 SP1 LOX YTHDC1 JAG1 LIFR CANX MET GNAQ BAMBI NFE2L2 CDC5L AP1S2 HOXC11 ZBTB5 MYPN MEF2C USP37 FZD7 ZBTB22 SESN1 BAP1 ZNRF3 NFATC1 VPS37B TAF13 ATP2A2 SGK1 PITPNC1 H3C12 RCOR1 CEBPA AFF4 H3C14 FRAT2 MIER3 WDR45B EPHA4 GNS G6PD SLC17A5 TMF1 HOXB8 ATP6V1B2 VPS37A RECK ABHD17C POLI MMAB ZDHHC18 IRS2 HIVEP2 SRSF1 POU5F1 CNN3 NRAS HYCC2 CROT BMAL1 POFUT4 SYNJ2BP TYRO3 FSTL3 CDK4 SNCA ZNF207 SREK1 C5orf24 TIMP3 ARF4 FAM217B ZDHHC17 SNX2 LRRFIP2 TLN1 ANKH KIF21B CCDC71L SIRT1 NAP1L1 IRF2BP2 DDIT4 RAD21 ITGB8 SGPL1 PLIN3 ARID2 PPP2R2A PTAR1 IGF1R GDF11 MTMR12 SRSF2 INSIG1 STOM NPEPPS RAP1B KCTD10 AKT2 AFG2A RIMOC1 CEP55 UBE2D1 CLDN12 SPRY2 MPRIP H2AZ1 SOCS3 DDX6 JAK2 CDK1 MLLT10 C3orf38 CNOT2 MTSS1 HMGB1 SENP3 SMARCA5 ORC4 RAB5B RHOBTB1 BMPR2 MECOM GABARAPL1 LASP1 PSME3 E2F8 CHD1 KIF13A ADCY6 PIK3CD RORA UBE2D3 HECTD2 HNRNPF GRPEL2 NKIRAS2 BECN1 FRMD3 HM13 ETS1 C2orf69 PPP1CC DNAJB1 PRRX1 ELMOD2 E2F3 FBXO28 SRC COL12A1 MAP3K2 TFAP4 ZFC3H1 AGO1 INPP5D PATL1 AP5M1 SLC25A36 RBFOX2 PLK2 LITAF CUL3 SACS TTC9 F11R ETV6 TNFSF9 AVL9 RGS2 ORAI1 PIM1 WWC1 LAPTM4A BMPR1A PTBP3 TRIB3 HAND2 PFN2 BDNF PPTC7 CDH2 LIN54 ESR1 ITGAV MRRF LDLRAP1 NRP1 ZNF622 SLC15A4 ZFP36L2 RAD23B MBD2 DNAJC1 TWIST1 HTATIP2 HHIP R3HDM4 GNB5 PDGFRA SLC16A10 RNF138 TAGLN2 NHLRC3 NRP2 FOXK1 CTDSP1 TMCC1 DCTN5 LRRC58 PLEKHM1 NOTCH3 BTLA GOLGA3 KLF13 AGO2 SPTY2D1 LAMTOR1 ATXN7L3B MOAP1 SERPINH1 RNF6 HMGXB4 ISCU E2F7 EP300 EIF4E ZFHX4 TFRC HDAC4 GNB1 FHIP1B HADH TP53 PFKP PKN2 C6orf120 CNN2 AIFM2 SALL3 MSMO1 MCL1 PIK3CA KLHL28 TNPO1 NOTCH2 GFPT2 CCL20 CFL2 INAVA CCN2 GRIA2 DNAJB9 OGT SMG1 FBXO44 SOX4 PIK3R2 CTNND1 RRAGC SLC39A9 RPRD2 EPB41L2 JUN PSMA2 WBP2 ACVR1B LMNB2 BMP2 AXIN2 G3BP2 QKI TXNIP ARHGAP19 RPS6KA5 DVL3 TJAP1 ITGA3 PPP1R3D BTBD3 CADM1 KCNJ6 SPTLC1 METAP2 RAB14 KDM5B ZNF512B SOCS1 CEP350 FASN SIRT7 LMBR1L ADM RPS6KA1 YES1 H3-3B TPM3 CREBRF BLTP1 LSM14A CLTC MDM4 FKBP1A ACTG1 MYBL2 EGFR EFNB2 FIGN TFAP2C EXOSC2 CS TET3 ZNF507 PARD6B ILK H2BC21 DIDO1 SIK1 SMARCA4 KATNAL1 MCFD2 CHRM3 RAB34 UGCG RAF1 NUP50 KDELR1 NPC1 OTUD4
